Source: Rummagene, which extracts columns of genes from supplementary tables. Genes are given as human symbols even where the study used another organism, and not in the table's order.

Genes (52): ACTN1, AP1G1, AP1M1, AP1S2, AP3S2, APC, APC2, ARHGEF12, ARHGEF7, ARPC5L, ATG4A, CAMK2G, CFL1, CTNS, CTSB, CYFIP1, EGFR, ENTPD1, ERBB2, FGF12, FGF2, FGF4, FGF7, FGFR2, FOXO3, GGA1, GNAI1, GNG12, GRB2, GSK3B, IDS, IGF2R, ITGA11, ITGB1, LAPTM5, MAP2K1, MLH1, MSN, MTOR, MYL10, PAK1, PAK2, PPP1R10, PRKCB, PSAP, PTK2, SLC11A2, SSH2, TGFA, TIAM1, TIAM2, TTLL3
Column: v1.xml-Table_3-Gene_Symbol

Paper: PMC3375869
